Source: Rummagene, which extracts columns of genes from supplementary tables. Genes are given as human symbols even where the study used another organism, and not in the table's order.

Genes (13): CFTR, CYP2C19, CYP2C9, CYP2D6, CYP3A5, DPYD, G6PD, HLA-B, IFNL3, SLCO1B1, TPMT, UGT1A1, VKORC1
Column: v1.xml-Table_1-Genea_b

Paper: PMC5117674
